Paper: PMC8627485
Gene lists read by software from the paper's tables and supplementary files (Rummagene). Names were converted to human gene symbols, whatever the organism studied; row order is not kept.

Column: v1.xml-Table_1-Target_s
Genes (8): ZEB1 RNF4 EZH2 PHLPP1 LATS1 DAB2IP BUB1 BASP1
